Paper: PMC8551081 (part 1 of 2)
Gene lists read by software from the paper's tables and supplementary files (Rummagene). Names were converted to human gene symbols, whatever the organism studied; row order is not kept.

Column: mmc2.xlsx-Sheet2-Unnamed_0
Caption: methylated genes (DMGs), whole exome sequencing (WES), genome-wide association studies (GWASs), imputation and linkage (**Table S1**)  Table S1. SCZ-candidate genes, related to Figures 1 and S1(S1-1) All SCZ-candidate genes from original source datasets.(S1-2) Core set of high-confidence SCZ-candidate genes
Genes (1707): ANKMY1, NBPF1, MATN2, SEC14L2, MAGI3, GART, HP, FAM149A, LDLRAD4, DUSP15, ERBB4, NUB1, PITPNA, SLC4A2, PLEKHO1, ADAM11, IL3, DOC2A, AFF1, TANGO2, PXDN, DES, CSF2RB, RETREG2, DNAJC4, CHGB, STAT6, RAI1, TAS2R3, ADAP2, AGBL5, CACNA1H, GRM7, RPTOR, DFFA, CXCR2, INTS7, CHRNA7, UBL7, SLC26A8, ZP4, NGEF, OSBPL5, FEM1B, WDR45, GATA6, DPYD, GRIA1, FAM8A1, FOXP4, CDK13, RCN1, CRTC1, HS6ST1, EXOC6, DGKD, RADX, OTX2, POU1F1, GABBR1, THBS1, SLC5A3, SHROOM1, GOLGA6L10, ZNF74, XPO1, ANXA8, TAF11, HSPE1-MOB4, RYBP, GID4, UNC13A, ISLR, GABRP, KDM5C, STRADA, CACNA1S, DPEP2NB, NAB2, PNMT, CHRDL1, RILP, PLEKHG1, BDNF, FN1, TUBB, TXNDC17, ATG101, CYLD, NR1D1, TATDN2, HTR5A, TLK1, GRIK4, TMEM18, UMPS, FUT9, SLC25A3, RNF6, EHD1, STARD3, RPS16, PRICKLE2, SHOC2, MTMR11, CLVS1, RAB11FIP1, IGSF21, CD14, VSIG2, ANKRD44, SMIM19, DEPDC5, NRN1L, MKRN3, ARL3, ANAPC2, DNASE1L1, CACNA1C, ZNF98, HHEX, PLPPR5, KY, OTP, AFAP1L1, PCDHA3, PPP1R13B, ORMDL3, RBFOX1, HS3ST1, DPP6, PEX6, NOTCH2, RAD51D, AKAP12, FYN, SEMA6D, ZNF808, FIMP1, MYH11, DTWD1, SLC38A7, HPDL, MED29, TSPAN2, BNIP3L, CSRP1, COX5A, GLB1L3, GTF2IRD1, CSF2RA, SF3B1, SCN9A, PIERCE1, MSRA, WBP2NL, MED19, UGGT1, ERBB3, NRSN1, BLOC1S1, PRKAB2, RAB22A, FURIN, URB2, EFHD1, OTUD4, ITIH1, SERTM1, ZBTB26, CRYBG3, ADM5, CPNE8, PLCH2, ZNF804A, MGAT3, RRAGC, PPP2R3A, KCNN3, FNDC4, TBX15, SMNDC1, LYNX1, TDRD9, SRPK2, HYDIN, KIF26B, RGS6, DIPK1B, MRPS30, CCKAR, IL12B, RELA, DPP4, DUS2, OR4N4, RB1CC1, PIGK, BCL7B, RYR2, POLR3G, CYP26B1, DGCR6, MLC1, RFTN2, ATPAF2, DISC1, DAB1, SLC35F3, FANCL, SNRPN, MRPS6, GNL3, PRKG1, NFIB, LETM2, NPRL2, RAB8B, CNTNAP4, SEMA7A, NDE1, POGZ, ZEB2, PBRM1, TTC39A, COL5A1, SLC7A6, TRIM8, RAMP2, HTR4, NIT2, JKAMP, SLC1A2, TEKT3, MAN2A2, KCND3, BSCL2, NMB, SUGP1, TMEM196, KLC4, CGNL1, PTPRF, EPAS1, PITPNM2, PABIR2, P4HA1, DRG2, MYO15A, ITIH4, PIK3C2A, GNL1, GRM3, TMEM26, MC4R, ADCY7, POLG, ERCC1, ZNF831, YPEL3, LRRC37A, MARS2, HIGD2A, ZNF215, GFPT1, OSBPL8, ARID2, MEIS3, RANGAP1, TBX6, MGA, PDE3A, JAZF1, FAM131B, SYNGR1, FNIP2, SNTA1, CCDC175, TAP1, CDC42BPA, CSMD3, ARL6IP4, MBP, PCM1, SSTR5, JAG1, SNRNP48, RALGDS, MUSTN1, IL13RA2, PSKH1, CHRNA5, CYS1, LRRC75A, FHIT, KDM5A, ACTR5, ZNF197, RTN4, MPHOSPH9, TMEM92, FHIP2A, ADCYAP1, XPO7, SLC6A11, XYLT1, MPPED2, HYKK, SRMS, TTBK2, CTBP1, VARS2, CLIP2, COMT, TOR1AIP1, CAMK2A, NXPH3, ZNF408, CHRNA2, SNAP91, PNPLA7, ACSL6, PTPRD, ACTR1B, IL18, SNX21, DPYSL3, CABLES2, NIPBL, SIPA1, GSTT2, ALDH1A1, MGME1, SYNGAP1, CLEC3B, TOX3, JPH3, CCDC30, SPG7, GRID1, MARCHF2, WBP4, S100A1, SHANK3, CRIP2, SCAF1, GABBR2, INO80, TMEM38A, CDH22, GRIN2B, GIT1, STX12, PCDHA5, FXR1, FGF1, DRD5, CNOT6L, UBE3D, AMBRA1, MYL5, YWHAZ, NDUFA2, FTCDNL1, EPHX2, ANKRD6, TBL2, ZNF530, DDAH2, FAM78A, CHSY3, NCK1, ZNF616, REEP2, PHB2, APOL5, CLBA1, UHMK1, PICK1, ATXN7, KCNV1, QARS1, HUWE1, VPS13B, CDC25C, BSND, CYP1A2, KMT2E, HRH1, ZBTB37, TRIP12, PCDHA6, RPS6KA4, FBLN7, TTN, MPDU1, UFD1, MCHR1, ANKRD50, GNB1, DUSP14, LMO7, GFUS, SERPING1, MAP3K11, CNTNAP2, JMJD4, ZNF654, GLI2, NR4A2, C19orf53, VWA3A, TUBGCP6, TCTA, NUDT5, ZFAT, LCOR, ZNF823, EGF, GPX4, PARD6A, DMC1, IPO5, INSYN1, PLAGL1, NBEAL1, AR, RALGPS2, ZDHHC8, FOXP2, DCP2, MVP, TACC3, ZNF385A, ZSWIM6, MTRF1L, PEX3, PPP1R1B, IL10, LRP1B, DNAJA4, SLC30A10, C3orf18, IMMP2L, MEF2D, LNPEP, RBM26, MAD1L1, CEP20, PKMYT1, PLA2G6, C4B, KLF12, NT5C2, DRD4, NUMBL, SETD6, ARHGAP1, CYP17A1, MAOA, GRIK3, PPP2R2A, ABCC12, IRX5, LRP1, GATD1, RORA, LCAT, GRIN1, MED12L, NDUFA13, IL18RAP, MLH1, SLC17A5, CPT1C, MDC1, F2, B4GALT7, HDAC4, RGS12, WDR11, SLC2A11, EPCIP, FASTKD5, ATG12, AQP6, OLIG2, INTU, C3, TLK2, SRR, GRIA4, ADAMTS10, CDH18, BCCIP, PIP4K2A, CHRM4, DEAF1, ST8SIA2, PMEPA1, ZIC1, RAB39A, SELENBP1, NDUFA6, CPNE9, ZFP64, KLF13, PLCL1, NOP14, CENPM, CA4, ZC3H11A, COPE, HOXA11, FCHO2, AKT1, IL4, SPATA22, NT5M, IRF3, TTLL6, FBXL19, PTGIS, TNS3, ACSL4, ELAPOR2, SCN1B, C2orf69, LCMT1, RCN3, ZNF532, ADNP, ARHGEF4, IL1RN, GHITM, C1QTNF4, CHADL, PEX5, GRIN2A, EP300, OPLAH, KLHL8, TEX2, MEGF10, SETD1A, SOCS2, SREBF2, FZD3, HARBI1, TRIM15, RD3L, BEND4, TACR3, ZNF317, ARPC5, SREK1, TRAK1, MOB4, STAC2, DPEP2, SGSM2, TAOK1, PRRT3, GABRB3, SHD, CYFIP1, WDR73, ARHGAP10, IGF1, DDX28, PCDHA10, GSK3B, SNN, CKAP5, CCR10, TLE3, EEF2K, PSMB9, LRTM2, IL1B, GRAMD1B, SPATA31F1, TREM2, WDR70, STAB1, NLGN4X, WBP1L, TH, USP12, MAPT, ARK2N, ASTN2, ZFR, CIART, PAPOLA, PSD2, IREB2, HES3, LHX1, CGGBP1, BCAR1, CACNA1D, SNRPB, LAT2, UGT1A3, RPP21, ZBTB44, FOXP1, PRKD1, GFOD2, DGUOK, IRS1, B3GALT6, CA8, SNORC, TCF4, FAM53C, KPNB1, RAMP3, BIRC6, MDGA1, RAB40C, CLP1, PLXNC1, ZNF615, GLRA3, AFF2, VLDLR, MAMDC4, TM6SF2, DBNL, PRKAG2, DRD3, TMEM219, ELN, TRMT2A, COL9A2, PEMT, STIMATE, DDX20, ANKRD11, ADAMTS3, PAX2, BAG5, CNRIP1, SESTD1, WHR1, ZMYND11, PDLIM5, SHISA8, ENTREP1, NISCH, INSIG2, TMEM243, KNDC1, DCLRE1C, SHF, SLCO2A1, PEG10, NRG1, UBQLN1, VRK2, RERE, UQCC5, TOP3B, OTUD7B, RNF220, DPEP3, HINT2, L3HYPDH, TTPA, ARHGEF11, TANK, CYRIB, SLITRK4, DTNB, CHRNA3, DMTF1, SREBF1, RASIP1, EGR3, CNTN4, RAB11FIP4, HOXD11, PEX10, ZNF512, SLC18A2, GOLGA6L4, CKMT2, CALB1, SEMA3G, METTL1, CASP4, NAT8, MYT1L, IK, PRRG2, TYW3, STX6, RABGAP1L, ACVR2A, BCL2L11, GALNT10, HSPH1, JTB, KCNK7, GPRIN3, KCNC4, BCL11B, COMMD9, MEX3B, HSD17B8, EDNRB, KPNA1, PLA2G15, APBA2, GABRA5, APH1A, MBNL1, PCDHA4, GRK5, PRMT1, VPS26A, NOSIP, SGMS1, MACROD2, MNX1, B3GAT1, ITK, PCGF6, PSMA4, E2F1, PBX4, VGLL4, MANBAL, PSD3, TYW5, ATAD1, MAGEL2, PRKCB, SEZ6L2, CLEC14A, PIKFYVE, COL5A3, MCRS1, PLXNA2, IL1A, PRAME, RARG, NEK1, AIRIM, CLK4, GPR52, MAP2, PPM1F, ZNF835, TMEM131L, ZC3HAV1, TMEM175, TP53, GOLGA6L9, API5, IL1RAPL1, GFRA3, INPP4B, ACKR1, MTOR, PELI3, CNTN3, ST6GALNAC6, PTN, VPS45, HAPSTR1, FSCN1, ABCB9, ACP6, LMO2, PLCL2, GJA8, SYN2, SLC25A33, APOBEC4, AFG2A, BBLN, P2RX6, INVS, WDR55, DIS3L2, STS, EGFL7, TMEM200B, TBC1D5, TLE1, RNASE1, ZNF747, CENPT, TSLIG3B, RIPOR2, LRRC17, SLC35G2, MTRFR, KIF1A, PAX6, TRMT61A, TMEM177, CD163, SFMBT1, RCSD1, RRAS, ALG1, ZNF326, NTF3, MYL11, GNPTG, ALMS1, RFT1, GABRB2, ANKRD65, TSNARE1, ADAMTS6, PAK2, RBBP5, NAP1L1, TMEM235, GLB1L2, TCF7, PEX12, MAP2K2, PTTG1IP, PLK3, C1orf54, IGF2, VPS35, TTL, ZMAT2, OSBPL3, SPRY4, HSPE1, PAM, KLC2, SH2B1, PTK2B, PRKCA, DERL1, KREMEN2, BCL6, PDLIM2, EDEM2, LRRC3B, NQO2, CYB5D2, CD46, KCNG2, PSMB10, TSGA13, GXYLT1, PDCD11, MGAT4A, GPR135, HOOK1, NUS1, ZNF607, RTN4R, H2BC11, MDK, GSR, ERGIC3, IKZF5, MYADML2, PIN1, PPP1R1A, ACSBG1, KIFC3, TMX2, UBOX5, CASQ2, NES, INO80B, SEL1L, CRKL, NAGA, KIF6, TINF2, CSMD2, NDUFS2, CFB, CDK2AP1, AEBP2, CDPF1, ARL14EP, IDH2, KLC1, ALPK3, ZSCAN1, SYTL5, CLU, KMO, SNAP29, CREBRF, AKTIP, SELENOI, DUSP28, TMEM17, CPLX2, PMP22, SLC39A13, CNNM2, SLFN5, MDH1, GNG7, WIZ, ERCC4, B9D1, PSPH, TCF20, KIAA0825, CACNA1I, SLC32A1, MTHFR, HARS2, CLN6, GAREM1, NPM2, COQ10B, KCNAB3, NPHP1, BCR, C12orf76, CHRD, ZNF592, LCMT2, RAB3C, ATP11B, PML, SACS, STIMATE-MUSTN1, CCDC137, FBXO9, ADARB2, VCPIP1, HSPA12B, SLC12A4, PTBP3, EGR1, MRPS31, ESRP2, DRC8, C1orf198, SKIDA1, PYCR3, CDH13, UQCRC2, SRCIN1, S100A10, CTSB, UBE3A, AP3B2, MXRA8, ZMAT3, CRP, BANK1, SLC44A2, PCDHA9, SPHK2, TMTC1, NLRX1, INSRR, ST6GAL2, CDH23, ATP10A, HGF, SMG6, KIF22, TTYH1, DRD2, KL, PTPRU, SMDT1, MRGBP, KLK10, CYP2D6, MTHFD1, PPP1R16B, BCAN, CSMD1, CTXN1, TAF7L, PODXL, LUZP2, FARSA, BTBD10, SOX5, AKT3, SLC7A6OS, HIRA, YWHAH, NUTF2, SHOX2, PSMD6, CFAP74, GLT8D1, PGBD1, EFHD2, PGP, PRSS16, KDM4A, RNF25, NOS1, GALE, FXYD2, SRGAP3, DDIT4L, PSD, SFXN5, MTIF3, MACF1, STAG1, NCKIPSD, TMCO6, ANP32E, FGFR3, ATP2A2, TSSK6, GJA5, ASPHD1, ACOT6, THAP11, SLC18A1, CAVIN3, TRRAP, TENM3, RBM12B, ACACA, SERAC1, AKAP6, SEC11A, PMFBP1, BMP7, CREB3L1, ESAM, CHRNB2, BLTP1, SLC35G1, NFATC3, LTB, ARNT, ZDHHC5, EHBP1L1, TPH1, CHRNB4, ERF, INHA, ITM2A, ZNF596, CHRM3, CHL1, MAU2, MAF, BHLHE22, CLEC3A, MXD1, ANKRD13C, LRFN5, GRIN3A, EIF2AK2, DAAM1, GABRA6, DSEL, CTNNA1, BTN1A1, PTPRN2, F12, DTNBP1, DYNLT2, ASPG, SLC6A4, NDOR1, THOC7, PTPRZ1, NUP153, F7, PCCB, RMND5A, AKAP10, PITPNB, NPAS3, AIG1, SPRY3, FGFR1, NTNG1, PPP1R15B, PCDHA7, N4BP3, MED28, PHYH, CEP19, CORO1C, PHYHD1, NUFIP2, RANBP10, SERPINC1, NICN1, TSNAXIP1, CCDC39, CPLX1, RUNX1, ITIH3, PPP3CC, IGFBP6, PMS1, SNTG2, CUX1, WASL, METRN, MSX1, DMXL1, HR, EPN2, BAIAP2, CNOT1, PYDC1, CLCN3, ENKD1, RAB5C, HTR2A, FKBP14, COL9A3, ITIH2, HAP1, CDK16, SLC25A45, ANKRD63, TAOK2, LRRC4, PGRMC2, RALGPS1, PAK6, RALGAPB, PFDN1, STAR, SHANK1, CMTR2, C11orf87, G3BP1, FRAT1, ABL2, OR4C46, SND1, CTNND2, LAT, FOXG1, OPCML, KAT5, YPEL4, KCNB1, PHF19, SHE, ANOS1, SOX4, OGFOD2, MAGI2, DDHD2, ZNF391, R3HDM2, CR1L, CAMK2G, STAC3, CUL3, EPB41L1, NRGN, BAD, LARS1, OTUD7A, FXYD6, HIF1A, LSM1, GABRG2, HS3ST5, CA14, CDC73, CD160, PTER, B3GALT4, MANBA, TNKS2, COXFA4L2, SLC6A3, TNNT1, SH2D7, MAMSTR, NBPF19, TNFRSF13C, CALB2, CTRL, BCL9, DGCR2, TTC14, DLG1, ITM2C, DNAJC19, NPY, KCTD13, RPA2, MNDA, GRAPL, NHERF1, CPEB1, PRDX6, PCDHA2, SDCCAG8, HTR1A, DRD1, KCNH7, GATAD2A, TTC38, MYO1A, VPS53, TIMP2, HNRNPH3, TAAR6, MAGEC1, FNDC3A, DPYSL2, GSTM1, BCL2L12, ASH2L, INO80E, MMAA, TSNAX, DNAJC5G, VAT1L, CHORDC1, AIDA, TEKT5, ITGA6, MTMR10, SBNO1, NLRC5, CPO, ATG13, CHRFAM7A, DNM3, PTPN23, TXNIP, RABEP2, LIMK1, TIAL1, PGM3, RAB3B, CACNB2, MALL, DALRD3, GABRA1, EIF4H, PI15, CLDN5, AP5S1, ARHGEF15, CLPTM1L, SEC31A, HTR3A, DGKI, PROC, PAX5, FUZ, MAPK3, SACK1C, TFRC, WDR13, CD44, L3MBTL2, ADRA1A, GHR, SLC16A1, ARHGEF3, GSS, ATRX, PPAT, CCDC71, CINP, CKB, RC3H1, EDC4, CNOT6, AHI1, CLEC4G, LRRIQ3, FLYWCH2, ARVCF, NLGN3, NDRG4, TAB1, BOLL, GAD1, MBD5, DKK4, NTAN1, FSHB, XPOT, DGKZ, BBX, SHMT2, FAS, NF1, HNRNPA2B1, ANKRD34C, PLA2G4A, ZFYVE21, SSC5D, SIRT1, HSPA9, IL18R1, CILP2, RC3H2, MAN2A1, NOS1AP, SSBP4, ZDHHC24, BRSK2, KLHDC8B, CLINT1, NDFIP2, NCKAP1, ZNF398, FAM3D, PJA1, MAP4K2, HOXB13, NCAPG2, EMX1, COX10, PSMC3IP, ZNF536, EIF4EBP2, NIPA2, NUP155, COMMD5, HIRIP3, ZNF438, INA, SAPCD2, PAG1, EPC2, CHSY1, NCAN, GPRIN2, NKAIN2, EMILIN3, CLASP1, RETREG3, GAPDHS, SFXN2, NEK4, NMRAL1, RETSAT, SPATA31D1, CASKIN2, FANCC, ZDHHC1, PDE4B, GNB1L, PARP6, ATP6V1H, DND1, AS3MT, PIK3C3, TIMM29, CHD1L, CHAT, RANBP1, LONRF3, ABR, HSP90AA1, RPS19BP1, MSANTD2, TRPM3, ADAMTS2, BLNK, SPCS1, BICD1, CENATAC, NIPA1, COX8A, XBP1, ARHGEF28, NKX2-3, HINT1, DNASE1L2, FMO5, GC, CHGA, CNTN6, SAP30BP, MOB1B, UPF2, SOBP, PALS1, LOX, LTA, DBI, VIPR2, SLC39A8, ETF1, RWDD2A, SYT11, EPHA6, YJEFN3, MSL2, NT5DC2, BTNL2, PRUNE2, PLCB2, DUOXA1, PTP4A1, RGS4, RNASEH2C, ELOVL6, PDZK1, TOM1L2, MEF2C, STARD13, GALNTL5, TSR1, IGSF9B, IRF6, NOTCH4, LRSAM1, FAM110C, TCN2, HAPLN4, RAD54L2, ENSA, MIER1, MARCO, ASB13, JRKL, TENM1, IL17D, VPS13C, VAX2, CYP51A1, OTOL1, BTBD18, ULK3, STX1A, LARP4, MED15, NOL11, SPATS2L, CCT8L2, LAMTOR1, PTRHD1, GMDS, CMYA5, SP8, RPE, C12orf42, CAMK2B, TNRC18, SLC25A10, CLEC2L, RNF111, APOE, MMP16, MED7, KDM3B, IFFO1, ASB8, PIP5K1B, RERGL, GPR37L1, PDE4DIP, INO80D, LDLRAD3, PITPNM1, SLC38A5, KCNH8, CFAP410, NEB, TRPM1, TRPC4, C3orf49, ARL4D, RAPGEF6, RBFOX2, PCDHA1, DLG2, F2R, NUDT22, ANKDD1A, MNT, GLI3, RPS17, BABAM1, NUDT3, SOX10, WWC2, RNF130, PUS7, LAMA2, HCN1, CDRT15, NBPF10, ABHD12, ACD, ZNF518B, RINT1, RALGAPA2, GCLM, RILPL2, C3orf52, DDR1, NEUROG1, ACOT4, FES, XRCC3, ACSS1, TUBGCP5, SHH, CTR9, MED12, SLIT3, TXNDC15, ENTREP3, CHI3L1, SLC4A10, ZNF446, ASCL1, PTPRM, DHDDS, ZNF134, USP46, TRANK1, HECW1, WDR53, NRG3, PRR12, GIGYF2, SLC27A4, ZNF507, AK4, ABCC1, NR2F2, PDE4D, CADPS2, SLC35F2, PPP2R2B, JMJD6, CNKSR2, CD19, GLIPR1L2, BIRC3, TAF10, COX7A1, RELN, NTNG2, ALDOA, SYNE1, MME, ZNF770, HPSE2, ABHD14A, N4BP2, NRXN2, CNR1, GPM6A, TFCP2L1, ZC3H7B, TMEM125, TSLIG3A, FAN1, MLLT3, XKR6, OLFM2, ZDHHC19, SNX19, LLGL1, TNKS, LMX1B, PCDHA8, BTG1, SCG2, CCND2, ACVR1C, SLC25A30, SRRM4, PRODH, NRXN1, SEC63, OMG, CDIPT, MUC5B, NLGN1, STK32C, LMX1A, FEZ1, BRINP2, NECAB3, DORIP1, SLC25A6, RNF150, MDH1B, IGIP, SYNM, COQ10A, LPL, LZTS1, ADAMTSL3, HSPD1, RFX3, ENHO, PSENEN, UBR5, GPR153, ATP2B4, TAF5, KCNJ13, NXPH4, CYB5R1, PPM1H, SLC4A8, FAM184B, CTNND1, SLC45A1, RPEL1, TAC3, FIS1, PPP4C, SATB2, HELZ, NOL4, JARID2, RPGRIP1L, PTGR3, PIP5KL1, IFT22, SAMD11, PUS7L, AUTS2, PARK7, RAB3IP, BAG4, NRG2, SF3A1, CDC42SE2, SPNS1, SPICE1, CFL1, SLC6A13, TAF13, PMF1, PGAP1, PTPRK, DLGAP2, TRIM27, RIMS2, ENTPD6, DAO, PPP1R12C, CNN1, TMEM191C, HNRNPU, EMB, HTATSF1, SLC35B2, NDRG2, DAOA, TRAPPC2L, TNF, RIMS1, CPSF6, TCF23, ZSCAN2, RIPK2, CELF2, AGT, ZNF483, BLTP3A, TMEM129, FPGS, IFT140, LACTB, JRK, C16orf86, SUMF2, NAA15, CRLF1, PARM1, MARCKS, APAF1, INPP5A, LHX6, EPB42, RAB23, GNB2, COL3A1, MICB, MDGA2, EPHB1, XXYLT1, ZNF335, EIF2B5, FOXN2, HDAC9, GDPD3, MAGI1, TBX1

Column: mmc10.xlsx-Sheet3-Unnamed_0
Caption: marked (The degrees of all the DGEs in the SCZ Network are listed in **Table S9**)  Table S9. Immune activation during fetal development and puberty linking to schizophrenia, related to Figures 5 and S6(S9-1) Over-represented MetaCore disease biomarkers for mental disorders in the expanded candidate genes and the seed genes in three treatment groups.(S9-2) Degree of DEGs in SCZ network.(S9-3) Literature information of DEGs among the top 10% hub genes.(S9-4) Metacore pathway maps enriched with DEGs in L-S group.(S9-5) Metacore pathway maps enriched with DEGs in S-L group.(S9-6) Metacore pathway maps enriched with DEGs in L-L group.(S9-7) The 100 pathways enriched with three groups of DEGs and with genes in the SCZ Network.(S9-8) Literature information for 18 representative pathways
Genes (8): ACTA2, MYH11, AURKB, ALDH1A2, RPL18A, CBL, MAP1LC3A, PLK1

Column: mmc10.xlsx-Sheet7-Unnamed_1
Genes (11): C9, SUPT20H, BBS9, PLAC8, C7, C2, C12orf57, C3, C5, C4A, C6

Column: mmc6.xlsx-Sheet1-Unnamed_1
Caption: genes. We obtained the independent SCZ-associated gene sets from three recently published systematic studies (**Table S5**)  Table S5. Validation of the SCZ Network, related to Figures 2 and S2(S5-1) Differentially expressed genes (DEGs) in schizophrenic brains.(S5-2) Exome variants identified in SCZ patients.(S5-3) Enrichment results.(S5-4) Over-represented MetaCore disease biomarkers for mental disorders in the expanded candidate genes and seed genes in the SCZ Network
Genes (1343): NAP1L5, RBM17, TM6SF1, RIOK1, SGK1, VPS41, SLC5A8, IDI1, LIFR, CCDC93, HACD2, DCAF12, DLD, VPS29, NDUFAF4, MCTS1, MOCS2, COX4I1, TNFSF15, CHCHD3, MRPS21, NT5C2, AMT, UBR5, NR2E1, PTPN12, ZNF652, BNIP3L, CD81, ABHD16A, PIK3IP1, PIEZO1, BCAP29, BMPR1A, GNA13, CEP350, ADSS2, ANGEL2, KLC1, TRAF3IP2, MRPL30, MORF4L2, RHBDL3, TTC38, PPIE, STAT3, PCMT1, PKM, AQP11, CHD6, STAM, S100A10, PSMA2, USP37, GPR137B, SUZ12, RHBDF1, GPAM, SHC1, NIPA2, DYNLT2B, ALDH5A1, RAB11FIP1, DECR1, LMAN2L, DHX32, TBC1D32, SS18, ENSA, TUBB2B, TRMT112, CASD1, FERRY3, SNCB, NDUFS4, ACADVL, PFDN1, DCTPP1, COL7A1, G3BP2, COX7A1, ANTXR1, DENND6A, ARMC10, ASAP3, SEC11C, AHCTF1, RHBDL2, ELOVL2, YIPF1, POP4, NFKBIZ, PSMA3, PLEKHG1, PITHD1, MYPOP, TMEM14A, SLC41A1, LCLAT1, DDHD2, MAFF, STK3, SLC4A4, SNU13, ADHFE1, PSRC1, KANSL1, TRAM1, SOX2, APEH, GUCY1A1, CIT, MLLT11, ZNF493, FTSJ1, UBQLN1, FYN, LAMTOR5, MKNK1, SLC35F5, FARS2, RBM18, FAM216A, EEF2K, ANKZF1, SLC25A18, NDFIP1, PDCD2, PLIN3, MATR3, FASTKD5, LSM7, NSF, RMI1, ERCC1, STXBP5L, SPAG7, ENDOG, ARMC8, IFI6, HPF1, GNA12, ADO, MED23, PSMA4, UBE2A, PPAT, GNG10, NDUFV1, ADGRV1, KIF1B, RHOT1, AVEN, DBT, ASB13, MRPL51, KDM5B, MSRA, TIMM23, C11orf87, AIDA, TP53I13, MMD, SCOC, ARPC1A, MDH1, MERTK, ASB3, ALDH2, PCDHB9, UBLCP1, SBF2, JHY, LDOC1, THOC1, ADAM17, THOC7, ADD3, PLTP, SPCS2, FAF2, CHGB, NETO2, ELOC, LPIN1, SLC25A20, SPEN, SUB1, GNB5, XRCC6, PTCHD1, SLC30A9, ATP5F1C, EXO5, MAP3K20, ALG13, SMARCD1, RTCB, ABRAXAS1, F3, GADD45B, C2CD2, SAC3D1, MRPS33, BBS2, CHCHD4, OXTR, YRDC, RAX2, MPP1, TUBB3, ATAD1, YJEFN3, ASAH1, MAP3K6, SMYD3, ECI2, DCTN2, PSMA1, ATP5PO, GDPD1, NIN, CADPS, TMOD2, ACACA, ATP1A2, TNRC6B, NME1, SLC1A2, FEZ1, CYB561D1, ZFYVE21, DCAF6, HOMER1, EFEMP1, LBH, LCMT1, ZNF576, FCSK, IGF2R, ETV5, PNPLA8, ATP1B1, RBM33, PLEKHB2, NCKAP1, UQCC4, ADM, UQCC2, SLC25A14, SYNJ2BP, NDRG3, DHCR24, METAP1, ZMAT2, CNOT7, DHRS3, TMEM126A, PPA1, PHF14, EVA1C, PSMC4, PRDX6, CEP44, TNFRSF10B, TAP1, TIMP1, LHX6, ARHGAP20, TMED7, ANGPTL4, ANXA2, KAT2B, ANOS1, CISD1, TOR1AIP1, SLC18B1, FOXO3, GARIN5A, FHL2, SNX10, INTS2, NIPBL, RPL7L1, PDXDC1, ITFG1, DENND4C, DTNA, NTHL1, HERPUD2, PDCD6, KIF3B, BOLA2, ENY2, FBXW11, RAN, LTAP1, SLC39A10, NLRP8, HILPDA, SLC16A14, IGDCC3, HABP4, ZNF483, ZNF160, DYRK1A, SSBP1, LRCH2, CHD1, ATP2C1, PSMB2, IARS2, B4GALT4, PPIH, CCNQ, MTA2, BUB3, CTPS2, ZC3H12C, CYP2U1, PINK1, PRDX3, COX17, COPS3, NUDT15, BLZF1, GLCE, LRPAP1, INTU, EML3, IFITM2, PM20D2, TOPORS, NEFH, ZNF175, APEX1, LRRC8A, MANBAL, RBL2, RFX4, GLUD1, GSKIP, ZNF805, TRIM32, MYBPC1, AP1G2, MED31, TTC14, FBXL17, MRPS17, ARPC5L, PRMT6, PIH1D1, APPL2, FTH1, KBTBD7, VPS50, GBA2, EOLA2, LAMTOR2, PUS1, SLC25A46, RPS24, ITSN1, G3BP1, GMPR2, UBE2V2, PSMG4, SYAP1, BTBD6, ACTR10, RTL6, RANBP3L, CHCHD6, SKP2, ASH2L, PSMC6, LYSET, PTGES2, ICA1L, PRKCB, SIN3A, BEND6, DLL1, ALDH7A1, BTAF1, DERA, VXN, YME1L1, OPN3, NONO, MRPS22, ARL16, PSMD2, DAPP1, NME1-NME2, FYRD1, ZBTB33, XPO4, ELMOD1, UBL7, CBFA2T2, MKNK2, POLR3K, CBLB, BECN1, DCUN1D5, DGLUCY, ACAD11, MAGEH1, SLC25A44, IGSF11, CEP95, SNX21, MYT1, RAP1GDS1, PHF2, UBE2G1, UBE2L6, RHOB, TTLL3, TUBA1C, DCLRE1C, DMXL2, SNUPN, CSNK2A1, FZD4, BAD, TRAPPC13, AASS, ATP1B2, SLC8B1, LRP10, SOCS5, TCTN1, RPL26L1, FOXO1, NDUFAF5, TP53BP2, UCHL5, SNRPD1, ID4, APOLD1, GTF2A2, CHMP5, SNX25, HIKESHI, ATL1, PATE2, UBE2D2, COX6B1, PLPP3, UQCRFS1, UQCRB, PTRH2, TPP1, COPS6, EI24, TMBIM6, ACAT2, GID8, MAOB, SASH1, DHTKD1, POGLUT3, ELMO1, FAT3, IFT25, MAP4, LEP, RABIF, ZBED8L, TUBB, SRPK2, COPS5, PSMC2, IGFBP7, PSMD14, DCLK1, CAPRIN1, NPM3, SYNGR1, DNAJC5, MRPL48, CCDC25, IGFBP6, KIF2A, CCDC34, RPAIN, ZHX3, RGS4, CYCS, ARHGAP42, THYN1, NDUFB10, OAT, PAN2, MRPL36, TP53RK, METTL13, RWDD1, NEURL1B, EMC4, PPP2R3A, EIF2AK2, SLC4A1AP, TMBIM1, BAZ1A, AHR, RSRC1, TBCE, UBA3, TRIM37, PITPNC1, TMEM106A, ATP5MJ, MRPS9, FBXO8, EPB41L5, AP2M1, VIM, BCAT1, ATP5ME, MDP1, KRT222, PATL1, BLOC1S6, CHPT1, MOAP1, NTMT1, PTP4A2, EOLA1, B9D1, SRGAP1, SDE2, RAB8B, LLPH, TJP1, TTC1, TMEM47, SEC61A1, SLCO1C1, CFAP36, DGUOK, REPS2, SLC2A1, DTD1, BLVRA, NQO1, LRRC37B, RHOJ, SPN, IARS1, FAM120A, KIF3C, GOT1, EID2, ATP2A2, GPN2, PSME3, DDB1, CRYZL1, ATP6V1E1, SLC30A5, RPL10A, SIDT2, NEMF, CD99, YTHDF1, RASD1, CYP4V2, SLU7, PLPP5, SAMM50, ATP1B3, OXLD1, TSNAX, FBXW7, ICMT, SMAD5, SPG11, KCNF1, SLC25A5, ATP5F1D, ARL13B, RNF8, BCAR3, ZNF557, DNM1L, MID1, SLC1A3, CUL2, LCOR, SCAND1, COX7A2, UQCRC2, PPP1R7, BAZ2B, QTMAN, CHL1, UBR3, ZNF860, PIGA, FKBP5, DNAJA1, SYNM, C1orf53, MAPK10, NUP205, SNX14, PTPRZ1, KCNN3, TAGLN2, CEBPB, RBMX2, ARID5B, GGH, CCNK, DNAJC19, MTF2, RAB5IF, MED13L, GNB4, RNF114, ANKRD44, PDHB, PTBP1, CHMP1B, CNIH2, MZT1, NEMP1, AMD1, LMOD3, RETREG1, BCS1L, WDR74, EFNA1, RBM15, ATP5PD, FAABTP, CCKBR, CNOT1, ZFYVE26, TXNIP, DLX1, MRPL58, USP16, RYR3, DBNL, TXNDC15, LRRC3B, PHF19, PCSK2, RUFY3, KAT2A, TIMP3, STK38, TIGAR, DEF8, MYO5A, SUCLA2, SERTAD4, SIRT1, YIPF5, ABRACL, SBNO1, VWA5A, RPL22, VPS33A, DUSP28, CDC23, OSTF1, VIP, FBXO30, CNOT6, RNF5, GFPT1, TGM2, LRP4, SMAP1, SRARP, CERT1, PPP2R2C, PAX6, ANKFY1, ZNF331, ERLIN2, SEZ6L2, SLIRP, DYNC1LI1, TMEM97, BTBD10, ABHD12, ICA1, C12orf76, ASAP2, ST13, CBFB, CFLAR, RAD51C, TAF9, BRMS1L, NDUFB3, CIBAR1, PLCE1, UGP2, MGST3, RIPPLY2, ZNF614, ZSWIM6, LMBR1, ERP29, ZFAND2B, SYNC, RPN2, PSME4, BCAT2, KCMF1, FNDC4, PSAT1, KANK1, ACAA2, PTAR1, PSMB5, IAH1, ATP1A1, IL17D, AP1S2, PHF21A, GPX4, ADGRG1, FBXO7, ARMCX3, EXOSC4, CLIC1, FDX2, TTC9B, SF3B5, YES1, HMBS, PIP4P1, RGL1, DTWD2, MRPL55, DAG1, ZFP36L1, TMX4, THBS4, ATXN10, PGAM1, CCDC125, DNASE2, MOB4, ZBTB20, CNOT9, KAT6A, NUBPL, NTPCR, EXTL2, STRBP, SPA17, SMOC1, SNAP25, MXD4, YEATS4, ITGB1BP1, HSPB1, HSCB, DCTN3, LARP4, CLTC, CDH22, STUB1, ST3GAL5, PPIAL4A, UQCRC1, SERPING1, UPF1, KDM3A, CMSS1, USP49, DPCD, ARB2A, ZNF585A, MTMR3, SHROOM4, TRABD, STAU2, SH3KBP1, NCOA1, RTRAF, ALDH9A1, TDRD1, ACP1, RRP36, PFN2, PANK2, OCIAD2, ZNF669, LTV1, UNG, RCN2, SORBS1, TYK2, COX6A1, SNRPN, EIF4G2, ALPP, TRAPPC2L, SET, GAD2, POP7, TRIM13, ARIH1, TRIM44, CACYBP, ARPP19, ARHGEF6, MAL2, TPGS2, AUTS2, PPFIA1, SUCLG2, PLOD1, MRPL33, ITPR2, WTAP, TAGLN3, ZNF256, STX2, DNAJB6, NPEPPS, HINT2, ARFGEF3, SORBS3, PAIP2, SRP72, YWHAB, AHNAK, HNRNPUL1, PRDX2, NFU1, SERPINI1, ITGAV, CYRIA, MST1, FAM3C, RALB, SLC25A3, SRI, GMNN, MAP3K5, PARL, BCKDHB, SPC24, CCDC85B, ISCU, SMIM11, RIDA, TATDN1, MAPK9, NXT2, POLR2B, CALD1, B4GALT6, ZNF226, MIGA1, PTS, YTHDF2, TUBA1A, PELI2, PMM1, ZNF274, C3orf70, FCGR3A, TMEM126B, ACACB, NFE2L2, SCG2, APP, ASAP1, ACOT7, DCUN1D1, ZNF606, LAPTM4B, ZBTB43, SLC1A1, PPCS, MRPL24, ZNF529, XPO7, CWC22, CERK, UFC1, COPS4, C1orf198, DSE, SNURF, MIER1, GAD1, ZNHIT3, TNFSF14, LRIG1, QRFPR, METTL21A, MCL1, ALDOA, HACL1, COX7C, PDE1A, RELL1, DDX17, TXNDC17, GGPS1, MRPS35, HELZ, TICAM2, NPHP3, NUDT14, CPNE3, HENMT1, CIAO1, RPRD1A, MPC2, PCF11, USP47, GPAA1, F11R, PI4KB, TMEM160, SULT1A1, NDUFC1, MYH9, OSTC, RPA3, CSPG4, BAG3, EEF1E1, ASCC2, CYRIB, GSTO1, ARL5A, UXT, LRPPRC, TXN, HMGB2, ALDH4A1, BLOC1S2, PDGFRB, NFKBIA, PTGR2, ERGIC1, SNCA, C6orf120, FAM167A, SSPN, MSI2, SLC6A8, MFSD6, COMMD10, RNF11, CYBRD1, CHCHD1, SELENON, NDUFA10, ALDH6A1, ATP2B1, ZCCHC14, GLRB, DSTN, LFNG, PAFAH1B1, NUMA1, RELL2, MRPL3, KCNIP3, CCT7, N4BP2, TIPRL, MAGI1, IFT74, ITPRIP, UBE2E3, PPP1CA, CNRIP1, C17orf100, TMEM141, GBA1, SLC2A6, TWSG1, MBTD1, RABL2A, SPON1, IFTAP, LIMS1, DYNLRB1, SERTAD2, GATD3, NHP2, LAGE3, COX19, EBNA1BP2, MBOAT2, NAV2, STX7, LIN7B, TRAPPC4, DR1, FIBP, TMEM43, VANGL2, C17orf58, RPGR, CNTN1, HNRNPAB, DNAJC27, ZNF577, SHROOM2, TUBG1, UBE2D4, GABRB1, ATCAY, TM9SF2, TMEM183A, BNIP2, RAB10, FBXO3, GRIN2C, PRPS1, CMAS, NANOS3, STK39, RASSF6, ABHD17C, CCNH, SDHAF4, BMP8B, GOT2, NDUFB9, PARD6A, FMC1, BRWD1, SORL1, HSDL2, COQ2, UBA5, HPRT1, NXPH1, CUL4A, PDCD4, EXOSC3, SLC1A4, NDP, UTP18, BEX3, ETV6, TUG1, SEC61G, LARS1, PDCD10, CHD9, EMC6, EMP1, MAT2A, AKIRIN2, MSN, EIF1B, NKIRAS1, RPAP3, PKN2, CBS, ING2, MRPL11, ANKRD46, CGNL1, SYP, MED9, WDR19, DDT, BIRC3, RTCA, DHRS7B, STRADB, SP3, GNS, ZNF207, ATP5PF, CCNI, SLX9, TSPAN13, ACSBG1, PARP9, VOPP1, PITPNB, TRUB2, SKIC8, MEIS2, NDUFA8, KCNK6, PRDX5, MRPL47, LRRC32, EGR1, VASN, DDX1, RERE, PSME3IP1, MAEA, ZC3H15, SETDB1, TMEM208, CLTA, CLPP, TMEM156, CCSER2, TMEM100, CARMIL1, PTTG1, LRRC58, FKBP14, VIRMA, COX14, PRCP, TAPT1, NKTR, INO80D, MGA, PSMA6, DCK, CHRNA5, HACD4, RO60, UBN2, EMC3, NAPEPLD, SNX17, VAMP5, CSE1L, ITPA, ATP6V0E1, OSBPL3, SMYD2, DDAH1, AHCYL1, AHCYL2, PJA1, EPS8, REX1BD, CCDC91, ENOPH1, LMTK2, HSPA8, MT1E, SNAP23, PEX11A, VMA12, BCL2, RRAGA, CIAPIN1, EXOC1, BTF3L4, CDV3, HINT1, TMEM203, RPP40, LOC730098, WDR33, ATP5IF1, FBXL15, TFB2M, ZNF511, ARPP21, TOMM5, TM4SF1, DLK2, MRPL21, RABL2B, NADK2, PHKA2, DNAL1, CEP15, DYNLT3, RAP1B, SNRPC, PTPN1, ICAM2, TFPT, ARPC2, CSNK1G3, EVI5, CCK, ATP6V1D, MTMR11, PTBP3, ACBD7, CCT6A, PRICKLE4, MED8, MGLL, STRIP2, COPS7A, RNF182, SDHAF3, YARS2, GLRX2, SNAPC1, MCM8, ISCA1, TUBGCP5, EEF1B2, VBP1, CSF2RA, DAP3, ASPNAT, TMLHE, AUH, GPM6B, SPATA2L, SIN3B, UTP11, MRPL34, CCDC120, HSD17B7, NTRK2, RGS20, CYC1, CEP70, BEND5, PLAAT1, LEPROT, NDUFB11, PIN1, SLC3A2, PPM1H, JTB, TCEAL1, ZNF14, TCEA2, WFS1, FAM107A, CNPY2, BCAS2, MTO1, CFAP74, SERPINE2, GNG3, SVOP, CCNC, AKAP8L, KLHL28, ZNF69, NDUFB6, TRIM23, IMMT, ZNF93, RBM43, ZIC2, BTG3, RAD1, BABAM2, AXL, COA8, KIFBP, HSPA4, IFT27, MEAF6, SEH1L, CD44, GJA1, COA1, P4HA1, RTN2, DISP1, ZNF558, ATP6V0B, PCNX4, PPM1A, RAD51, TMEM177, CYB5B, DDX24, CCT2, SLC25A4, MT2A, SNAPC5, GABRA1, AKIRIN1, SP4, PSMG1, LUC7L3, RSL1D1, USO1, ANAPC11, PPP3CB, FEN1, GPRASP3, CDKN1A, SMPD1, VMA22, BEX5, MMADHC, NDUFAF1, PRKCA, SLC25A25, PPA2, STARD3NL, PNPT1, RASL10A, CTBS, RTN1, EIF2AK4, MTHFD1L, WLS, GLRX3, GSTM3, SUMO2, FGF2, PITPNA, SERF1B, DNAJC21, PON2, RUVBL2, AP2S1, PSMD10, PDCL3, TPM3, TRIP6, UBL3, COX5B, LARGE1, TRIR, PPEF1, JPT1, MMGT1, RBFOX2, LGALS1, GALNT3, RTN4, PTK2B, ILF2, FGFRL1, ACKR3, RANBP1
